Paper: PMC5522085
Gene lists read by software from the paper's tables and supplementary files (Rummagene). Names were converted to human gene symbols, whatever the organism studied; row order is not kept.

Column: oncotarget-08-42525.nxml--Gene_symbol
Caption: Compared with healthy individuals, 37 dysregulated miRNAs, including **2**  Differentially expressed mRNAs in SCO compared with normal controlsup-regulated mRNAsTINCRSMIM1RBBP8SORCS2FAM89ACABP7SPATA24PGLYRP2DNASE1L2LOC101928111ERGIC2PTGFRNPROS1TIMP3RAB3AC16orf91FAM83DGPRC5CLAMC3PLOD2Down-regulated mRNAsTICAM2MUC20MS4A1LOC100505716SLFN12LTM4SF19HEMGNARHGEF10LOC100129215POLR2KFASLGZNF41PLEKHA8RSAD2BMS1P5TTC21BNCR3LG1ATP6V1G2-DDX39BNUP107RIF1
Genes (35): ARHGEF10, CABP7, DNASE1L2, ERGIC2, FAM89A, FASLG, GPRC5C, HEMGN, LAMC3, MS4A1, MUC20, NCR3LG1, NUP107, PGLYRP2, PLEKHA8, PLOD2, POLR2K, PROS1, PTGFRN, RAB3A, RBBP8, RIF1, RSAD2, SACK1D, SLFN12L, SMIM1, SORCS2, SPATA24, TICAM2, TIMP3, TINCR, TM4SF19, TTC21B, UQCC4, ZNF41
